Paper: PMC5725760
Gene lists read by software from the paper's tables and supplementary files (Rummagene). Names were converted to human gene symbols, whatever the organism studied; row order is not kept.

Column: v1.xml-Table_I-Gene
Genes (17): AATF, BLM, CEP164, CHD1L, FAN1, FANCG, FANCL, MC1R, MGMT, NEIL1, NEK1, NEK11, RHNO1, SPP1, TONSL, WDR48, WRN
